Paper: PMC13557714
Gene lists read by software from the paper's tables and supplementary files (Rummagene). Names were converted to human gene symbols, whatever the organism studied; row order is not kept.

Column: 20260717_ginsenoside_supplementary_table_dh_bbag483.xlsx-Supplementary_Table5-Unnamed_2
Genes (27): ADORA1, ALDH1A2, ATP1A1, ATP1A2, ATP1B1, ATP2A1, ATP2A2, CALM2, CD81, CKB, DHCR24, EIF4A1, IL6, NDUFB9, NPC1L1, PDCD4, PKD1, PPP1CC, PPP2R5A, PRKAB1, PTPA, ST3GAL3, TTL, TTPA, UBE2D3, UGT1A3, YWHAZ

Column: 20260717_ginsenoside_supplementary_table_dh_bbag483.xlsx-Supplementary_Table7-Unnamed_1
Genes (71): ABCB11, ADRA2A, APLNR, ATP1B1, BLM, CA1, CA14, CA2, CA3, CA4, CA6, CACNA1C, CCR5, CCR6, CD44, CDA, CDC25A, CDC25B, CHRM3, CRHBP, CXCR1, CXCR5, DGKA, EIF4A1, EPAS1, FLT1, GABRD, GC, GGTA1, GMNN, HMGCR, HSD11B2, HSP90B1, HSPD1, IFNG, ITGAL, JUN, KLF5, LTB4R2, MC5R, MDH1, NFKB1, NFKBIA, NR0B1, OR51E2, PCSK7, PLA2G1B, PLA2G4B, PLA2G5, PLIN1, PMP22, POLA2, POLK, PPARD, PPARG, PRKAA2, PRKAB1, PRKAG1, PRKCE, PTPN1, PTPN2, PTPN6, RASGRP3, RXRA, RYR1, SF3B3, SMN1, SRD5A2, SUZ12, UGT1A4, XDH
